Paper: PMC8240593 (part 1 of 3)
Gene lists read by software from the paper's tables and supplementary files (Rummagene). Names were converted to human gene symbols, whatever the organism studied; row order is not kept.

Column: Table_6.xlsx-Plan1-Gene
Caption: the threshold between low and high levels of expression for each target gene ( **Supplementary Table 6**)  Values of expression threshold determined as adequate to define high and low expression of each gene utilized in the survival analysis. The receiver-operating characteristic (ROC) curves for death incidence by time were used to determine the expression cutoff  Click here for additional data file
Genes (81): AGRN, CD36, CD44, CD47, CHAD, COL1A1, COL1A2, COL2A1, COL4A1, COL4A2, COL4A3, COL4A4, COL4A5, COL4A6, COL6A1, COL6A2, COL6A3, COL6A5, COL6A6, COL9A1, COL9A2, COL9A3, COMP, DAG1, FN1, GP1BA, GP5, GP6, GP9, HMMR, HSPG2, IBSP, ITGA1, ITGA10, ITGA11, ITGA2, ITGA2B, ITGA3, ITGA4, ITGA5, ITGA6, ITGA7, ITGA8, ITGA9, ITGAV, ITGB1, ITGB2, ITGB3, ITGB4, ITGB5, ITGB6, ITGB7, ITGB8, LAMA1, LAMA2, LAMA3, LAMA4, LAMB1, LAMB2, LAMB3, LAMB4, LAMC1, LAMC2, LAMC3, RELN, SDC1, SDC4, SPP1, SV2A, SV2B, SV2C, THBS1, THBS2, THBS3, THBS4, TNC, TNN, TNR, TNXB, VTN, VWF

Column: Table_1.xlsx-logfold_change_2-U87MGXT98G
Caption: cells (radio-sensitive) were considered as differentially expressed. The list obtained for each comparison ( **Supplementary Table 1**)  Genes identified as differentially expressed in the comparisons between IR-resistant and sensitive cells. All genes with padj ≤ 0.0001 and log fold change > 2 were selected as differentially expressed in each indicated comparison  Click here for additional data file
Genes (1237): AADAT, ABCA1, ABCA3, ABCB9, ABCC9, ABHD14A, ABI3BP, ABLIM1, ABTB2, ABTB3, ACADS, ACCS, ACOX2, ACP3, ACP5, ACP7, ACSM5, ACSS3, ACTA2, ACTRT3, ADAM12, ADAM23, ADAM28, ADAM8, ADAMTS1, ADAMTS14, ADAMTS18, ADAMTS4, ADAMTS5, ADAMTS6, ADAMTSL1, ADCY8, ADCYAP1R1, ADGRD1, ADGRE1, ADGRF4, ADGRG1, ADORA1, ADPRH, ADRA1B, ADTRP, AFF3, AHNAK2, AIF1L, AIM2, AJM1, AK4, AKAP12, ALCAM, ALDH1A3, ALDH1L2, ALDOC, ALK, ALX1, AMH, AMPH, ANGPT2, ANGPTL2, ANGPTL4, ANK1, ANK2, ANKH, ANKRD29, ANKRD35, ANO5, ANPEP, ANTXR2, ANXA8, AOX1, APBB1, APBB1IP, APCDD1L, APLN, AQP1, AQP9, ARC, ARFGEF3, ARHGAP22, ARHGAP24, ARHGAP36, ARHGEF3, ARHGEF37, ARHGEF40, ARHGEF6, ARL4C, ARL6IP5, ARLN, ARMCX1, ARMCX2, ARMCX4, ARMH4, ARRDC4, ARSI, ARTN, ASS1, ATP1A3, ATP2A3, ATP6V0D2, ATP6V0E2, ATP8B4, B3GALNT1, B3GNT5, BAALC, BBOF1, BBS5, BCL11B, BDKRB1, BDKRB2, BDNF, BEAN1, BEGAIN, BEX1, BEX4, BHLHE40, BHLHE41, BHMT2, BMPER, BMPR1B, BNC2, BNIP3L, BORCS7, C10orf90, C11orf91, C14orf132, C1QTNF1, C1orf54, C1orf94, C3, C3AR1, C3orf18, C5AR1, C5AR2, C5orf63, C6orf141, C8orf88, CA10, CA11, CA12, CA13, CA9, CABP1, CACNA1A, CACNA2D1, CADPS, CALCB, CALHM2, CALM1, CAMK1, CAMK2A, CAMK2N1, CANX, CAPG, CAPS, CARD11, CARF, CASP10, CAVIN3, CCBE1, CCDC102B, CCDC107, CCDC136, CCDC149, CCDC152, CCDC198, CCDC74A, CCL2, CCN3, CCND1, CCNO, CCR1, CCRL2, CD274, CD300C, CD33, CD40, CD58, CD59, CD68, CD70, CD74, CD82, CD9, CDCP1, CDH13, CDH3, CDIN1, CDK20, CDKN1A, CDKN2D, CEMIP, CEND1, CEP15, CERCAM, CERS6, CES4A, CFAP20DC, CFAP45, CFAP91, CFAP96, CFB, CFH, CFLAR, CHI3L1, CHI3L2, CHL1, CHODL, CHRDL1, CHRNA9, CHST1, CHST2, CHURC1, CIB2, CIITA, CIMAP3, CLEC11A, CLEC3B, CLIC5, CLIP3, CMKLR1, CMTM7, CNGA3, CNIH3, CNTNAP1, COBL, COL13A1, COL15A1, COL17A1, COL1A1, COL1A2, COL22A1, COL4A5, COL4A6, COL5A3, COL6A1, COLEC10, CORO2B, CORO6, CPA4, CPNE7, CPQ, CRABP2, CRACR2B, CREB3L1, CREB5, CREG2, CRELD1, CRIP2, CRYAB, CRYBG1, CSF1R, CSF2, CSF3, CSGALNACT1, CSMD2, CSPG4, CT45A10, CTSB, CTSK, CTSL, CTSV, CTTNBP2, CUBN, CXADR, CXCL1, CXCL2, CXCL8, CYBA, CYFIP2, CYP1B1, CYRIA, CYSLTR2, CYSTM1, CYTH4, CYTIP, DAGLA, DAW1, DCBLD2, DCC, DCN, DDB2, DDIT4, DDIT4L, DDX3Y, DENND2C, DEPDC7, DEPP1, DEPTOR, DGKG, DGKI, DHRS3, DIRAS1, DIRAS3, DLX3, DMBT1, DMKN, DNAAF11, DNAAF19, DNAAF3, DNAH7, DNAI3, DNAJC15, DNAJC6, DNALI1, DNER, DNM1, DOCK2, DOCK3, DOCK5, DORIP1, DPF3, DPP4, DPP6, DPY19L2, DRC9, DRGX, DRP2, DSG2, DTNA, DUSP1, DUSP23, DUSP6, DYNLT3, EBF1, EBF2, ECE1, ECM2, EDA2R, EDNRA, EDNRB, EFCAB13, EFEMP1, EFNB2, EFR3B, EGR1, EGR2, EHD1, EIF5A2, ELAPOR1, ELAPOR2, ELF5, ELMO1, ELMOD1, ELOVL3, ELOVL7, EMC10, EML1, EML2, EMP1, ENC1, ENDOD1, ENO2, ENOSF1, ENOX1, ENPP1, ENPP2, ENPP4, EPAS1, EPB41L4B, EPN2, EPS8L1, EPS8L2, EREG, ERICH2, ERO1A, ERRFI1, ESPNL, ETV1, ETV5, EVA1C, EVC2, F11R, F2RL1, FAIM2, FAM13C, FAM151B, FAM161B, FAM162A, FAM167A, FAM216B, FAM241A, FAM24B, FAP, FAR2, FAT2, FBN1, FBXL13, FBXO2, FBXO4, FCRLB, FER1L6, FERMT1, FERMT3, FEZ1, FGD3, FGF1, FGF13, FGF14, FGF5, FGF7, FHAD1, FHOD3, FIBCD1, FJX1, FLNC, FLVCR2, FMN2, FN1, FNDC4, FOS, FOXA2, FOXC2, FOXD1, FOXL1, FOXP2, FPR1, FRMD4A, FRMD5, FRMD7, FRMPD4, FSCN2, FST, FTCDNL1, FUOM, FUT8, FYN, FZD6, FZD8, G0S2, GAB3, GABRA3, GABRB1, GABRG3, GABRQ, GAD1, GALC, GALM, GALNT12, GALNT15, GALNT16, GALNT18, GALNT6, GAP43, GASK1B, GCNA, GCNT1, GCSAML, GDF5, GDNF, GEM, GFPT2, GGT1, GJA1, GJB2, GLI2, GLIPR1, GLIS1, GLRB, GLRX, GLTP, GLUL, GNAT2, GOLGA7B, GPC6, GPD1L, GPER1, GPNMB, GPR173, GPR3, GPR68, GPR85, GPX1, GRAMD1B, GRB7, GREM2, GRIA3, GRIN2A, GRIP1, GSN, GSTA4, GSTM1, GSTZ1, GUCY1B1, H1-1, H2AJ, HAS1, HAS2, HBEGF, HGF, HIVEP3, HKDC1, HLA-DMA, HLA-DPA1, HLA-DQA1, HLA-DQB1, HLA-DRB1, HLA-DRB5, HMCN1, HMCN2, HMGA2, HMOX1, HMSD, HOPX, HOXB2, HOXB3, HOXD10, HOXD11, HOXD9, HRH1, HS3ST3A1, HSD17B12, HSD3B7, HSPA2, HSPB7, HSPB8, HTRA1, ICAM1, ICAM5, ID2, IDS, IFI44L, IFIT2, IFITM10, IFT172, IFT43, IGDCC4, IGFBP1, IGFBP3, IGFBP6, IGFBP7, IGFL3, IKZF2, IL11, IL11RA, IL13RA2, IL1B, IL1R1, IL1RAP, INKA2, INMT, INSC, INSYN2A, INSYN2B, INTU, IQSEC2, IRAK1BP1, IRAK2, IRF2BPL, ITGA10, ITGA11, ITGA2, ITGA3, ITGA5, ITGA7, ITGB3, ITIH4, ITK, ITPR1, JAK2, JAKMIP2, JUP, KAT2B, KCNC4, KCNJ15, KCNMA1, KCNN4, KCNQ3, KCNS1, KCTD16, KCTD4, KDM5D, KHDRBS3, KIAA0040, KIAA1217, KIAA1549L, KIAA1671, KIF13B, KIF5A, KIF5C, KIRREL3, KLF17, KLF2, KLF4, KLF8, KLHL13, KLHL26, KLHL3, KRT15, KRT222, KRT79, KY, L3MBTL1, LACTB2, LAMA1, LAMA5, LAMB2, LAMC2, LANCL3, LAT, LAT2, LBH, LBP, LCTL, LDHD, LGALS1, LGALS3, LGMN, LGR6, LHX6, LIMD1, LMO2, LMOD1, LNX1, LONRF3, LOX, LOXL1, LOXL3, LPXN, LRIG1, LRMDA, LRP1, LRRC15, LRRC32, LRRC8E, LRRIQ1, LRRK2, LRRN3, LRRN4CL, LTBP1, LTBP2, LTBP3, LUM, LXN, LY96, LYSMD4, MAB21L1, MAFB, MAFF, MAGI1, MAGI2, MAMDC2, MAML3, MAMLD1, MAN1A1, MAN1C1, MAOA, MAP10, MAP1A, MAP3K7CL, MAP6, MAP9, MAPK10, MAPKAPK3, MARCHF2, MARCHF3, MARCHF4, MARCHF8, MAST4, MBP, MCC, MCTP1, MCTP2, MCUB, ME3, MEIS2, MESP1, MEST, MFAP2, MFAP3L, MFAP4, MFSD2A, MGLL, MICA, MICAL2, MILR1, MISO1, MLPH, MMP14, MMP16, MMP19, MMP24OS, MNMIP1, MOK, MOXD1, MPP1, MPP4, MPZL2, MRGPRF, MT1E, MT1F, MT2A, MTCL3, MTSS1, MUC1, MYEF2, MYH15, MYL9, MYO15B, MYO1B, MYO1D, MYO1E, MYO3B, MYO5A, MYOCD, MYOM3, MYOT, NACAD, NAGS, NALCN, NALF1, NAP1L3, NCAM1, NCKAP1L, NDP, NDRG1, NECAB1, NEGR1, NEK10, NES, NETO2, NEURL1B, NFASC, NFATC2, NFE2, NFKBIZ, NGEF, NHS, NIBAN1, NIBAN2, NIM1K, NIPAL2, NIPSNAP1, NLGN1, NLGN4Y, NLRP11, NLRP12, NLRP3, NME5, NMNAT2, NMRK1, NMU, NOD2, NOS1, NOTCH3, NPAS2, NPTXR, NR0B1, NRG2, NRIP3, NRP1, NRROS, NRXN2, NRXN3, NT5E, NTNG1, NTRK3, NUDT7, NUMB, NUP210, NXPE2, OASL, OCEL1, ODAD3, OLFML2A, OLFML3, OR2T8, OSBP2, P2RX6, P2RY6, PAG1, PALMD, PAMR1, PAPLN, PAPPA, PAPPA2, PAQR5, PAX6, PAX8, PBX3, PCDH9, PCDHA10, PCDHB10, PCDHB13, PCDHB5, PCDHB8, PCDHGA2, PCDHGA4, PCDHGA9, PCDHGB2, PCDHGC5, PCSK1, PCSK2, PCYT1B, PDCD1LG2, PDE1B, PDE1C, PDE2A, PDE4B, PDE4D, PDGFC, PDIA5, PDLIM1, PDPN, PDZD7, PDZRN3, PECAM1, PFKFB4, PGF, PHACTR1, PHEX, PHLDA3, PHYHIP, PICK1, PID1, PIERCE2, PIEZO2, PIK3AP1, PIK3IP1, PINLYP, PIP5KL1, PITPNC1, PKIA, PKIB, PLA2G6, PLAG1, PLAGL1, PLAT, PLAU, PLAUR, PLCB1, PLD6, PLEK2, PLEKHG4, PLEKHG4B, PLPP3, PLPP6, PLPP7, PLPPR2, PLPPR4, PLTP, PLXDC1, PLXNA3, PLXNA4, PNLIPRP3, PNMA1, PNMA2, PODXL, POLE4, PORCN, POU2F2, PPARG, PPFIA4, PPL, PPP1R3C, PPP2R5B, PRDM8, PRICKLE2, PRKCH, PRKG1, PRLR, PROS1, PRR5L, PRRG4, PRRT2, PRRT3, PRRX1, PRSS3, PRUNE2, PRXL2A, PSD3, PSD4, PTCHD4, PTGER2, PTGES, PTGFRN, PTGS1, PTGS2, PTHLH, PTN, PTPN22, PTPN3, PTPRD, PTPRE, PTPRN2, PTPRR, PTPRU, PTX3, PXYLP1, QNG1, QPCT, RAB27B, RAB39B, RAB3B, RAB3D, RAB3IP, RAC2, RADX, RAET1E, RANBP3L, RAPGEF3, RAPH1, RASAL3, RASEF, RASL12, RASSF5, RDH5, REEP2, RETREG1, RFTN2, RFX8, RGS17, RGS2, RGS3, RGS4, RIMS3, RIN1, RIN3, RIOX1, RNASE4, RND3, RNF112, RNF128, RNF144A, RNF182, RNF43, ROM1, RORA, RP1, RPL22L1, RPS6KA6, RRAD, RRAGD, RTL9, RTN1, S100A10, S100A16, S100A3, S100A6, S1PR1, SAGE1, SAMD10, SAMD14, SAMD15, SASH1, SATB1, SATB2, SBSN, SCG2, SCN1B, SCN2A, SCN4B, SDC2, SDC4, SDSL, SEMA3B, SEMA4B, SEMA4F, SERINC2, SERPINB1, SERPINB7, SERPINB8, SERPIND1, SERPINE1, SERPINE2, SERTM2, SETBP1, SGCD, SGIP1, SGK1, SH2B3, SH3BGRL3, SH3PXD2A, SH3RF2, SH3YL1, SHANK1, SHANK2, SHB, SHC3, SHC4, SHROOM2, SHROOM4, SIGLEC15, SIM1, SIRPB1, SKIDA1, SLC12A6, SLC14A1, SLC1A2, SLC1A3, SLC20A1, SLC22A15, SLC22A23, SLC24A2, SLC26A4, SLC2A3, SLC30A1, SLC35E4, SLC35F3, SLC35F4, SLC38A4, SLC38A5, SLC41A2, SLC45A1, SLC4A8, SLC6A15, SLC6A17, SLC6A8, SLC7A4, SLC7A8, SLC8A1, SLC9A7, SLCO4A1, SLFN11, SLFN12, SLIT3, SMIM3, SMOC1, SMPD1, SNAP25, SNAPC1, SNCA, SNED1, SNPH, SNTB1, SOD3, SORBS2, SORL1, SP140, SP6, SPAG4, SPEF2, SPEG, SPHK1, SPMIP1, SPOCD1, SPOCK1, SPP1, SPRED2, SPRED3, SPRY2, SPRY4, SPRYD3, SPTB, SRGAP3, SRPX, SRPX2, SSC5D, SSPN, ST18, ST6GALNAC5, ST8SIA5, STAB1, STAC, STARD8, STC1, STEAP1B, STK17B, STK26, STK33, STOM, STOML1, STON2, STPG1, STRIP2, STS, STX1A, STX1B, STXBP5L, STXBP6, SUMF1, SVIL, SVIP, SYBU, SYN2, SYNC, SYNE1, SYNE3, SYNPO, SYP, SYT1, SYT11, SYT13, SYT7, SYTL3, SYTL4, SYTL5, TACR1, TAGLN, TAGLN3, TBC1D8B, TBX18, TBX2, TBXA2R, TCEAL3, TCEAL7, TCF7L2, TCIM, TCTA, TEK, TEKTIP1, TENM2, TENM4, TESPA1, TEX9, TFPI2, TGFA, TGFB3, TGFBR1, TGFBR2, TGFBR3, TGM2, THBS2, THBS3, THEMIS2, THSD1, THSD4, THSD7A, TIMP1, TIMP4, TIPE3, TK2, TLE3, TLX2, TMC7, TMCC3, TMEFF2, TMEM100, TMEM119, TMEM154, TMEM158, TMEM171, TMEM200A, TMEM200B, TMEM233, TMEM244, TMEM254, TMEM273, TMEM35A, TMEM45A, TMEM47, TMEM71, TMEM74, TMEM86A, TMEM98, TMPRSS15, TMT1A, TMT1B, TNC, TNFRSF10C, TNFRSF10D, TNFRSF19, TNFRSF1B, TNFSF13B, TNFSF9, TNIK, TNNI3, TNS1, TP53INP1, TPCN1, TPD52L1, TRABD2A, TRABD2B, TREM1, TRIB2, TRIM2, TRIM22, TRIM54, TRIM59, TRIM9, TRNP1, TRPC4, TRPM8, TRPS1, TRPV2, TSHZ2, TSLP, TSPAN10, TSPAN13, TSPAN15, TSPAN32, TSPAN9, TTC28, TTPA, TUBB6, TWSG1, TXNIP, UBE2E2, UBXN10, UGT8, UNC13B, UNC5B, UQCC5, USP40, USP53, UTY, VASH1, VAT1L, VCAN, VEGFA, VEPH1, VGF, VGLL3, VILL, VIM, VLDLR, VPS37D, VSTM4, VWA5A, VXN, WFDC3, WLS, WNT7B, XKR8, ZBTB25, ZBTB47, ZC3H12B, ZC3HAV1L, ZDHHC21, ZFAND4, ZFY, ZFYVE1, ZHX2, ZMAT3, ZMYND10, ZNF214, ZNF215, ZNF233, ZNF329, ZNF365, ZNF385D, ZNF404, ZNF503, ZNF536, ZNF541, ZNF572, ZNF583, ZP1, ZXDA

Column: Table_1.xlsx-logfold_change_2-Unnamed_2
Genes (765): A1BG, ABCC1, ABCC2, ABCG2, ACAT2, ACSM3, ACSS1, ACVRL1, ADAM22, ADAMTS10, ADAMTS3, ADAMTS9, ADAMTSL4, ADAMTSL5, ADAP1, ADARB1, ADCY1, ADCY9, ADGRA2, ADGRG2, ADGRL2, ADRA1D, ADRB1, AFAP1L1, AGPAT2, AIFM2, AKR1B10, AKR1C1, AKR1C2, AKR1C3, ALDH1A1, ALDH3A1, ALDH3A2, ALDH5A1, ALPK2, ALX4, AMER1, ANGPT1, ANK3, ANKRD1, ANKRD33B, AOC1, AP1G2, APOBEC3G, ARHGEF17, ARHGEF19, ARK2C, ARMC9, ARSL, ASB5, ASB9, ASNS, ASPNAT, ATP10A, ATP10D, ATP11A, ATP8B1, AUTS2, AXIN2, B4GALNT4, BAHCC1, BAIAP2L1, BAK1, BAMBI, BCAM, BFSP1, BIRC3, BMP4, BMP7, BOK, BRPF3, BRSK2, BST2, C1QTNF6, C20orf96, C21orf91, C5, CA8, CABLES1, CABP4, CACNA1G, CACNG4, CADM1, CASP1, CBS, CBX2, CCDC3, CCDC88C, CCHCR1, CCN1, CCNJL, CD24, CD37, CD96, CDC25B, CDH15, CDH6, CDK18, CDK6, CDKN2B, CERS1, CERS4, CHFR, CHST15, CKMT2, CLDN11, CLEC2B, CLMB, CLSTN2, CMTM8, CNKSR3, CNN3, CNTNAP3, COL12A1, COL18A1, COL24A1, COL4A1, COL4A2, COLEC12, CORO2A, CP, CRISPLD2, CRLF1, CRMP1, CSPG5, CTSH, CXCL10, CXCL12, CXCL16, CYB561, CYB5A, CYP27A1, CYP2S1, CYP39A1, CYP4F11, CYTL1, DAPK2, DBN1, DCLK1, DDAH1, DDRGK1, DDX19B, DGKD, DHCR24, DHCR7, DIO2, DLK2, DMD, DNAH5, DNPH1, DOK4, E2F5, E2F7, EBF4, EDN1, EEF1A2, EEF2KMT, EEPD1, EFCC1, EFNA1, EFNA4, EGF, EGFL7, EHHADH, EID3, EIF4E3, EMILIN2, EPB41L5, EPHA5, EPHX1, ERBB2, ETNK2, ETS1, EXD2, EXO1, EXPH5, EYA2, F12, F2RL2, FADS2, FAM107B, FAM110B, FAM117A, FAM117B, FAM169A, FAM171A2, FAM43A, FAM89A, FAXC, FBLN7, FBXL2, FCGRT, FGD4, FGD6, FGFR3, FGFRL1, FGG, FHL1, FKBP4, FLRT1, FLVCR1, FMNL1, FNBP1L, FNDC10, FOCAD, FOXA1, FOXF2, FOXL2, FOXL2NB, FRMD4B, FRY, FSTL3, FTL, FUBP1, FUCA2, G6PD, GABRA2, GABRB3, GABRE, GARNL3, GATA3, GBP3, GBP4, GCLC, GCLM, GDPD5, GFRA1, GGT5, GIMAP2, GINS1, GLDN, GLT8D2, GMFG, GMPR, GNAI1, GNAL, GNAO1, GPR153, GPR183, GPRC5B, GPX3, GRAMD2B, GRIK4, GSTM3, GUCY1A1, GUCY1A2, GVQW3, GYG2, GZF1, H1-3, H2AC21, H2BC13, H3C10, H3C6, H4C1, HDHD3, HECW1, HES4, HES7, HJURP, HLA-C, HMBS, HMGCS1, HMGN3, HOXA13, HOXC13, HPGD, HPSE, HR, HS3ST1, HS6ST3, HSBP1L1, HSD17B7, HTRA3, HUNK, IDH3B, IFRD1, IGFBP5, IL15RA, IL1RAPL1, IL2RB, IL32, IL4R, IQGAP2, IRX1, IRX2, ITGA4, ITGA6, ITGA8, ITGAM, ITGB8, ITPKB, ITPRIPL1, JAKMIP3, JDP2, JMJD8, KCNAB2, KCNE4, KCNIP3, KCNK1, KCTD15, KIAA0319, KIAA1614, KLF11, KLF9, KLHL9, KRT18, KRT81, L1CAM, LAMB4, LBR, LDB2, LDLRAD4, LGALSL, LHX2, LHX8, LIMCH1, LIMD2, LLGL2, LMF1, LRFN1, LRIG3, LRP3, LRP5, LRRC8D, LRRK1, LRRN2, LTBR, LYN, LYNX1, LYPD6B, LZTS1, LZTS3, MAF, MAGEA1, MAGEC2, MANEAL, MAP2, MAP2K6, MAP3K1, MAP3K14, MAP3K21, MAPK12, MARCKSL1, MATN2, MBOAT1, MCAM, MCM8, MCOLN2, MCOLN3, MDK, MEGF6, MEX3A, MGMT, MGST2, MID2, MIPOL1, MLLT3, MMP13, MOV10L1, MPDZ, MPPED2, MRPS26, MSC, MSMO1, MSX1, MTAP, MTF2, MTMR1, MTUS1, MX1, MYB, MYH10, MYLK4, MYRF, N4BP2L1, NAAA, NANP, NARS2, NAV3, NBPF15, NCKAP5, NDRG2, NECTIN1, NEDD9, NEIL3, NETO1, NFATC1, NFE2L2, NFE2L3, NHERF2, NHSL1, NID1, NINL, NKAIN1, NKX1-2, NKX6-1, NNT, NOP56, NPAS3, NPRL3, NPTX1, NQO1, NQO2, NRCAM, NRSN2, NSMF, NSUN5, NUDT11, NXN, NXPH4, NXT1, NYAP2, OBSCN, OLFM1, OLR1, ONECUT2, OPLAH, OPN3, OSGIN1, P3H2, PALM, PANX2, PAPSS2, PARD6B, PARD6G, PATJ, PAWR, PC, PCDH18, PCED1A, PCSK6, PDE10A, PDE5A, PDGFA, PDGFB, PDGFD, PDZD4, PELI2, PEX6, PGBD5, PGD, PGGHG, PGM2, PHETA2, PHF21B, PI15, PIGZ, PIK3C2B, PIR, PITX1, PKDCC, PKN3, PLA2G4A, PLEKHG3, PLIN2, PLK2, PLPP2, PLS1, PLSCR4, PLXNB1, PLXNC1, PLXND1, POSTN, PPCS, PPM1E, PPM1H, PRDM16, PRDX1, PREX2, PRICKLE1, PRKAR2B, PRKX, PRODH2, PRSS35, PRTG, PSG4, PTGFR, PTGR1, PTK7, PTPRF, PTPRH, PTPRS, PYCARD, RAB11FIP4, RAB15, RAB3IL1, RAC3, RAP1GAP, RARRES1, RASL11A, RASSF2, RBM20, RBM24, RBM38, RCCD1, RCOR2, RDH10, REPS2, RGS10, RGS14, RHBDL3, RHOBTB3, RHPN2, RNF130, RNF149, RNF152, RNF157, RNF175, RNF44, RPS4Y1, RUNX3, S1PR5, SCARF2, SCD5, SCN3A, SCUBE1, SDK1, SECTM1, SEMA3F, SEPTIN3, SEPTIN4, SEPTIN6, SFRP1, SH3TC1, SHF, SHISA2, SIM2, SIMC1, SIX1, SLC12A7, SLC12A8, SLC16A4, SLC16A9, SLC19A1, SLC25A27, SLC25A33, SLC25A4, SLC29A4, SLC2A10, SLC2A12, SLC37A2, SLC43A1, SLC45A3, SLC45A4, SLC46A1, SLC46A3, SLC47A1, SLC47A2, SLC4A11, SLC6A16, SLC6A9, SLC7A11, SLC7A2, SLC7A5, SLCO2B1, SLIT2, SLITRK6, SLPI, SMAD9, SMO, SNAI1, SNCAIP, SNRPB, SOBP, SOCS2, SOX11, SOX12, SOX6, SP8, SP9, SPMIP4, SPTBN2, SRRM3, SRXN1, SSTR2, ST6GAL1, STAP2, STARD10, STK32B, STMN3, STOX1, STOX2, SULF2, SULT1A1, SUSD2, SUSD5, SYCP2, SYDE2, SYNGR1, TALDO1, TBC1D1, TBX1, TBXAS1, TCF19, TDP2, TEAD2, TFAP2A, TGFB2, TGIF2, THBS1, THBS4, THOC6, THRB, TIAM2, TIGD2, TINAGL1, TLE2, TLR3, TMC6, TMEM121, TMEM130, TMEM132B, TMEM184A, TMEM200C, TMEM37, TMEM38A, TMEM52B, TMEM59L, TNFRSF11B, TNS3, TOR3A, TOX, TP53I11, TPM2, TRAP1, TRHDE, TRIB3, TRIM16, TRIM7, TRO, TRPA1, TRPC3, TSKU, TSPAN12, TSPAN7, TST, TTC6, TTYH2, TUB, TUSC3, TXNRD1, TYRP1, UCHL1, UGDH, UNC5A, USP28, USP49, VASH2, VCAM1, VIPR2, WDR4, WNT5B, WTIP, WWC2, XAF1, XPO5, XRRA1, YDJC, YWHAE, ZBTB46, ZFP14, ZFP28, ZFP30, ZFP82, ZFPM2, ZIC5, ZIK1, ZNF10, ZNF124, ZNF132, ZNF14, ZNF140, ZNF160, ZNF223, ZNF234, ZNF239, ZNF254, ZNF260, ZNF28, ZNF300, ZNF320, ZNF331, ZNF334, ZNF345, ZNF347, ZNF354A, ZNF382, ZNF383, ZNF415, ZNF416, ZNF420, ZNF426, ZNF429, ZNF43, ZNF439, ZNF461, ZNF468, ZNF469, ZNF470, ZNF471, ZNF485, ZNF488, ZNF516, ZNF525, ZNF527, ZNF529, ZNF544, ZNF549, ZNF551, ZNF566, ZNF567, ZNF568, ZNF569, ZNF570, ZNF571, ZNF585A, ZNF585B, ZNF594, ZNF595, ZNF597, ZNF599, ZNF600, ZNF605, ZNF606, ZNF607, ZNF608, ZNF611, ZNF618, ZNF665, ZNF670, ZNF680, ZNF681, ZNF69, ZNF695, ZNF701, ZNF709, ZNF714, ZNF717, ZNF724, ZNF730, ZNF736, ZNF737, ZNF738, ZNF747, ZNF772, ZNF773, ZNF790, ZNF808, ZNF813, ZNF816, ZNF829, ZNF83, ZNF844, ZNF846, ZNF850, ZNF853, ZNF875, ZNF879, ZNF880, ZNF888, ZNF891, ZNF91, ZSCAN18, ZSCAN31

Column: Table_1.xlsx-logfold_change_2-U87MGXU251MG
Genes (1203): A4GALT, ABCA1, ABCA2, ABCA3, ABCC4, ABCC9, ABCG2, ABHD14A, ABHD14B, ABI3BP, ABLIM3, ABTB1, ABTB3, ACP3, ACP5, ACP7, ACSF2, ACSL4, ACSM5, ACSS2, ACTA2, ACTRT3, ACVRL1, ADAM8, ADAMTS1, ADAMTS12, ADAMTS2, ADAMTS5, ADAMTS6, ADAMTSL1, ADCY8, ADCYAP1R1, ADGRB2, ADGRD1, ADGRE1, ADGRF4, ADM, ADORA1, AFAP1L2, AFF3, AGFG2, AGTRAP, AHR, AHRR, AIM2, AJM1, AK4, AKR1B1, AKR1B10, AKR1B15, AKR1C1, AKR1C2, AKR1C3, ALDH1A3, ALDOC, ALG10B, ALK, ALX1, AMPD3, ANGPTL4, ANKH, ANKRD24, ANKRD29, ANKRD34A, ANKRD35, ANPEP, ANTXR2, ANXA6, ANXA8, AOX1, AP1S1, AP3B2, APBB1, APBB1IP, APCDD1L, APH1B, APLN, APLP1, APOBEC3B, APOBEC3D, AQP9, ARC, ARHGAP22, ARHGAP24, ARHGAP36, ARHGEF6, ARHGEF9, ARID3A, ARL2, ARL4D, ARMCX2, ARPC1B, ARPIN, ARRB1, ARRDC2, ARRDC4, ARSI, ARTN, ASPH, ASPHD1, ATOH8, ATP1A2, ATP1A3, ATP2A3, ATP6V0D2, ATP8A1, ATP8B4, ATXN7L1, AZIN2, B3GALT5, BAALC, BASP1, BBOF1, BBS9, BCL11B, BCL3, BDKRB1, BDKRB2, BDNF, BEAN1, BEX3, BHLHE41, BHMT2, BICC1, BIVM, BMERB1, BMF, BMPER, BNIP3L, BRI3, BRSK1, C10orf90, C14orf132, C1S, C1orf54, C1orf94, C2CD2, C3, C3AR1, C5AR1, C5AR2, C5orf63, CA10, CA11, CA12, CA9, CABP1, CACNA1A, CACNG8, CADPS, CALCB, CALCOCO1, CALHM2, CALU, CAMK1, CAMK1D, CAMK2A, CAMK2N1, CAMK2N2, CAMKK1, CAPG, CAPN5, CARD11, CARMIL2, CARS2, CASP10, CAV1, CAVIN3, CC2D2A, CCBE1, CCDC102B, CCDC136, CCDC152, CCDC188, CCDC191, CCDC198, CCDC69, CCDC71L, CCDC74A, CCDC74B, CCDC80, CCDC89, CCKAR, CCN3, CCN4, CCN5, CCR1, CCRL2, CD163L1, CD300C, CD33, CD40, CD68, CD74, CD82, CDC42EP2, CDCP1, CDH13, CDH7, CDHR3, CDK15, CDKN1A, CDYL2, CEBPD, CELSR1, CELSR3, CEMIP, CERCAM, CES4A, CETN2, CFAP69, CFAP96, CFB, CHI3L1, CHI3L2, CHL1, CHODL, CHPF2, CHRDL1, CHRNA9, CHST11, CIART, CIB2, CIITA, CIMAP3, CISH, CLEC11A, CLEC3B, CLIC5, CLIP3, CLMP, CMBL, CMKLR1, CNGA3, CNIH2, CNIH3, CNPY4, CNTNAP1, COL13A1, COL15A1, COL16A1, COL1A1, COL22A1, COL3A1, COL5A3, COL6A3, COLEC10, COPZ2, CORO6, CPEB4, CPED1, CPNE7, CPNE8, CPQ, CPT1C, CRABP2, CREB3L1, CREG1, CRELD1, CRYAB, CSF1, CSF1R, CSF3, CSGALNACT1, CSMD2, CSPG4, CSTB, CT45A10, CTSA, CTSB, CTSF, CTSK, CTSL, CTSS, CTTNBP2, CXCL1, CXCL8, CYBA, CYP1B1, CYP26B1, CYP4F11, CYRIA, CYSTM1, CYTH4, DAGLA, DAW1, DCAF4, DCC, DCN, DDIT4, DENND3, DEPP1, DGAT2, DGKE, DGKI, DHRS2, DIRAS1, DIRAS3, DISP2, DLG4, DLX2, DLX3, DLX4, DMBT1, DMKN, DNAAF11, DNAAF3, DNAH7, DNAI3, DNAJC15, DNALI1, DNER, DNM1, DOCK10, DOCK11, DOCK3, DOCK6, DPP4, DPP6, DRGX, DRP2, DTX4, DUSP1, DUSP23, DUSP3, DUSP4, DYNC2I1, EBF1, EBF2, ECM1, EDA2R, EDEM2, EDNRA, EFCAB13, EFCAB6, EFEMP2, EFNA5, EGR1, EGR2, EHBP1L1, EHD2, ELAPOR1, ELAPOR2, ELF5, ELL2, ELMO1, ELOVL3, EML2, EMP1, EMP2, ENG, ENO2, ENOSF1, ENOX1, ENPP1, ENPP2, EPAS1, EPB41L1, EPB41L4B, EPG5, EPS8L1, ERCC5, EREG, ERO1A, ERV3-1, ESPNL, ETFB, ETV1, EVI2A, EVI5L, EXT1, F2R, F2RL2, FAIM2, FAM107A, FAM162A, FAM167A, FAM171A1, FAM171A2, FAM216B, FAM228B, FAM234B, FAM241A, FAM24B, FAM43B, FAM50B, FAM78B, FAP, FAR2, FAT2, FAXDC2, FBN1, FBXL13, FBXL16, FBXO43, FCRLB, FERMT3, FGD3, FGF1, FGF14, FGF5, FGF7, FHAD1, FLNC, FLRT2, FLVCR2, FMNL3, FMO4, FN1, FOS, FOXA2, FOXC2, FOXD1, FOXF1, FOXL1, FOXO4, FPR1, FRMD7, FST, FXYD5, FZD8, G0S2, GABRA3, GABRB1, GABRG3, GABRQ, GALK1, GALNS, GALNT11, GALNT12, GALNT15, GALNT16, GALNT18, GAP43, GCSAML, GDF15, GDNF, GFPT2, GGT1, GGT5, GGT7, GJA1, GLIS1, GLP2R, GLRX, GM2A, GNG11, GOLGA7B, GPC6, GPNMB, GPR162, GPR37, GPR68, GPR85, GPRC5A, GPRC5C, GPSM1, GREB1, GREB1L, GREM2, GRIA3, GRIN2A, GRIP2, GRTP1, GSG1, GSTM2, GSTO2, GYPC, H2AC14, H2BC14, H4C12, H4C13, H6PD, HAGHL, HAPLN3, HAS1, HAS2, HBEGF, HCN2, HDHD2, HECW2, HEG1, HGF, HHIPL2, HILPDA, HK2, HLA-DMA, HLA-DPA1, HLA-DQA1, HLA-DQB1, HLA-DRB1, HLA-DRB5, HLX, HMCN1, HMCN2, HMGA2, HMOX1, HOGA1, HOMER3, HOPX, HSD11B1, HSD17B14, HSD3B7, HSF4, HSPA2, HTRA1, HYKK, HYLS1, ICAM1, ICAM5, ID1, IFI30, IFITM10, IFT27, IGF2BP3, IGFBP1, IGFBP3, IGFBP6, IGFL3, IGSF10, IGSF9B, IKBKE, IKZF2, IL11RA, IL13RA1, IL1B, IL1R1, IL21R, IL6, IMMP2L, INHBA, INKA2, INSC, INSIG1, INSR, INSYN2A, IQSEC2, IRAK2, IRX5, ITGA1, ITGA10, ITGA11, ITGA2, ITGA5, ITGAX, ITGB1, ITGB3, ITGBL1, ITK, ITPR1, JAM2, JAM3, JCAD, JUNB, KALRN, KATNAL2, KCNC4, KCNJ15, KCNQ3, KCNS1, KCNS3, KCTD16, KDELR3, KIAA1549L, KIAA1755, KIF16B, KIF21B, KLF17, KLF8, KLHL3, KRT222, KRT79, KY, KYNU, LACC1, LAMA3, LAMA4, LAMB1, LAMC2, LAMP1, LARGE1, LAT, LAT2, LBP, LDAF1, LDHD, LGMN, LHX6, LHX8, LMF2, LMO2, LMO7, LOC728392, LOC728743, LOX, LOXL1, LOXL2, LOXL3, LPXN, LRFN3, LRMDA, LRP1, LRRC15, LRRC17, LRRC23, LRRC32, LRRC34, LRRC8E, LRRK2, LRRN3, LRRN4CL, LTBP1, LTBP2, LTBP3, LUM, LXN, LY96, LYRM1, MAFB, MAGEE1, MAGEH1, MAN1A1, MAN1C1, MAOA, MAP1A, MAP1LC3A, MAP3K20, MAP7D2, MAPK10, MAPKAPK3, MAPRE3, MARCHF3, MARCHF4, MASP1, MAST3, MCF2L, MCTP1, MCTP2, MEIS3, MFAP4, MGLL, MICA, MICAL2, MILR1, MIMS2, MLH3, MLPH, MME, MMP1, MMP14, MMP19, MMP2, MMP3, MOK, MORN4, MOSPD3, MPP2, MPP4, MR1, MRAS, MRC2, MRGPRF, MSC, MT2A, MTSS1, MUC1, MVB12B, MVP, MXD4, MXI1, MYH15, MYL9, MYLK, MYO1D, MYO3B, MYO7B, MYOCD, MYOT, MYPN, NAB2, NAGS, NALCN, NALF1, NAMPT, NCKAP1L, NCOA3, NCS1, NDP, NDRG1, NDRG3, NEO1, NETO2, NEURL1B, NFASC, NFE2, NFKBIZ, NGEF, NID2, NIM1K, NIPAL2, NKD1, NLGN4Y, NLRP1, NLRP11, NLRP12, NLRP3, NME4, NME5, NMNAT2, NNMT, NOD2, NOS1, NOTCH3, NPAS2, NPC1, NPR2, NPR3, NPTXR, NR0B1, NR2F1, NRIP3, NRP1, NRXN2, NT5DC2, NT5E, NTNG2, NUMB, NXPE2, OAF, ODAD3, OLFML2B, OLFML3, OR2T8, ORAI2, ORAI3, OSBPL1A, OSR1, OTULINL, P2RX6, P2RY6, P3H3, P4HA2, PAG1, PALMD, PAMR1, PAPPA, PAQR5, PARVB, PARVG, PAX3, PCBP3, PCBP4, PCCA, PCDHA10, PCDHB16, PCDHB2, PCDHB7, PCDHB8, PCDHGA10, PCDHGA2, PCDHGA4, PCDHGA9, PCDHGC4, PCDHGC5, PCOLCE, PCSK1, PCSK2, PDCD4, PDE1A, PDE1B, PDE2A, PDE4B, PDE4C, PDE4D, PDE5A, PDE7B, PDGFRB, PDIA5, PDK2, PDLIM1, PDPN, PDZRN3, PECAM1, PELI3, PERP, PFKFB4, PHLDA3, PIAS2, PIERCE1, PIK3C3, PIK3IP1, PINLYP, PIP5KL1, PITPNC1, PITPNM2, PKIB, PLA2G4A, PLA2G4C, PLAAT4, PLAU, PLCB1, PLCB4, PLCD1, PLD3, PLEK2, PLEKHA4, PLEKHA5, PLEKHG4, PLEKHG4B, PLEKHO1, PLEKHO2, PLOD2, PLPP3, PLPP4, PLPP7, PLPPR2, PLTP, PLXDC1, PLXNA4, PNPLA3, POLR2J2, PORCN, POU2F2, PPARG, PPARGC1B, PPFIA3, PPFIA4, PPL, PPP1R3C, PPP2R5B, PRAF2, PRDM8, PRKCA, PRKG1, PROCR, PROS1, PRR16, PRRT2, PRSS3, PRTFDC1, PRUNE2, PRXL2A, PTCHD4, PTGER2, PTGES, PTGS1, PTGS2, PTPN22, PTPN3, PTPRM, PTPRN, PTPRN2, PTPRU, PTX3, PXYLP1, QNG1, QPCT, QPCTL, QPRT, RAB20, RAB27B, RAB3B, RAB3D, RAB6B, RAB7B, RABAC1, RAC2, RAET1E, RAET1G, RANBP3L, RAP1GAP, RAP1GAP2, RAPGEF3, RAPGEFL1, RARG, RASD2, RASEF, RASL12, RBPMS, RCN3, RDH5, REEP2, REEP6, RFTN1, RFX8, RGS17, RGS4, RIMS3, RIN1, RIN2, RIOX1, RIPK4, RIPOR3, RNASE4, RNF112, RNF128, RNF144A, RNF43, ROBO3, ROM1, RORA, ROS1, RP1, RPL22L1, RPL39L, RPS27L, RPS6KA6, RRAD, RRAS, RSU1, RTL8B, RTN1, RTN2, RTN4RL2, S100A3, SAGE1, SAMD11, SAMD12, SAMD14, SAMD15, SAMTOR, SASH1, SBSN, SCAMP5, SCARA3, SCN1B, SCN2A, SCN8A, SCRN2, SDSL, SECTM1, SELENOM, SEMA5A, SEMA6D, SERINC2, SERPINB2, SERPINB7, SERPINB8, SERPIND1, SERPINE1, SERPINE2, SERTM2, SETBP1, SEZ6L2, SGCD, SGIP1, SGSH, SH2B2, SH2B3, SH3BGRL3, SHANK1, SHC4, SHISAL1, SIGLEC15, SIMC1, SIPA1, SIRPA, SIRPB1, SLC12A6, SLC12A8, SLC14A1, SLC16A6, SLC1A3, SLC22A17, SLC24A2, SLC26A11, SLC26A2, SLC26A4, SLC27A5, SLC29A3, SLC2A13, SLC2A3, SLC35E4, SLC35F4, SLC37A2, SLC38A4, SLC38A5, SLC38A6, SLC45A1, SLC4A4, SLC66A3, SLC6A15, SLC6A17, SLC6A6, SLC6A8, SLC7A4, SLC7A8, SLC9A5, SLC9A7, SLC9A9, SLC9D1, SLCO4A1, SLFN5, SMAD4, SMAD6, SMAD7, SMAD9, SMARCD3, SMIM3, SMIM30, SMOC1, SMPD1, SNAI2, SNAP25, SNCA, SNED1, SNPH, SOST, SOWAHC, SP140, SP6, SPACA9, SPAG4, SPATA20, SPEF2, SPHK1, SPIN4, SPMIP1, SPOCD1, SPRED3, SPRY2, SPRY4, SPSB1, SPTB, SPTLC3, SQOR, SRC, SRGN, SRPX, SRPX2, SSBP4, SSC5D, ST18, ST3GAL5, ST8SIA1, ST8SIA5, STAT6, STC1, STEAP1, STEAP1B, STEAP2, STK17B, STMN3, STRIP2, STX1A, STX1B, STXBP5L, STXBP6, SUMF1, SVEP1, SVIL, SYNDIG1, SYNE3, SYNPO, SYT13, SYT7, SYTL3, TAGLN, TAGLN3, TBC1D4, TBC1D8B, TBKBP1, TBL1X, TBX18, TBX2, TBX3, TBXA2R, TCEAL3, TCEAL7, TCIM, TEAD3, TEK, TEKTIP1, TESPA1, TFPI, TFPI2, TGFB1I1, TGFBI, TGFBR3, TGM2, THBS2, THBS3, THEM6, THEMIS2, THSD4, TIMP1, TIMP3, TK2, TLX2, TMBIM1, TMEFF2, TMEM100, TMEM119, TMEM132B, TMEM150A, TMEM158, TMEM171, TMEM178B, TMEM231, TMEM233, TMEM255B, TMEM260, TMEM273, TMEM35A, TMEM54, TMEM86A, TMEM91, TMEM98, TMOD1, TMPRSS15, TMSB15A, TNFRSF10C, TNFRSF10D, TNFRSF11B, TNFRSF1B, TNFRSF21, TNFRSF9, TNFSF13B, TNFSF9, TNNI3, TNNT1, TOX2, TP53INP1, TPP1, TRABD2A, TRABD2B, TRAPPC6A, TREM1, TRERF1, TRIM46, TRIM54, TRIM59, TRNP1, TRPC4, TRPM4, TRPV2, TSC22D4, TSLP, TSNARE1, TSPAN10, TSPAN32, TSPAN4, TTLL1, TUSC1, TWIST1, TXNIP, UBXN10, UGGT2, ULBP1, ULK4, UNC5B, USP43, VAMP5, VASH1, VAT1L, VAV3, VCAN, VEGFC, VEPH1, VGF, VGLL3, VPS37D, VRK2, VSIG10L, VSTM4, VWA5A, WASF3, WFDC3, WIPI1, WLS, WNT5A, WNT5B, WNT7B, XYLB, YPEL2, ZBTB47, ZC3H12B, ZC3HAV1L, ZC4H2, ZCCHC24, ZFP69, ZFYVE28, ZHX3, ZIC2, ZMAT3, ZMYND10, ZNF215, ZNF233, ZNF25, ZNF329, ZNF385D, ZNF395, ZNF425, ZNF521, ZNF541, ZNF785, ZNF792, ZNF837, ZNF862, ZNHIT1, ZP1, ZSCAN30, ZSWIM3
